Paper: PMC4683939 (part 3 of 4)
Gene lists read by software from the paper's tables and supplementary files (Rummagene). Names were converted to human gene symbols, whatever the organism studied; row order is not kept.

Column: 40478_2015_266_MOESM4_ESM.xlsx-Mb_v_Cerebellum-Symbol
Genes (364): AADAT, ABL1, ACLY, ACTL6A, ADGRA3, AFAP1, AGAP3, AKAP13, AKNA, AMY1A, AMY1B, AMY1C, ANKRD36B, ANKRD50, ANTXR2, ANXA2, APEX1, ARHGAP33, ARK2C, ARL6IP6, ARSD, ASPM, AURKB, AUTS2, BAIAP2, BARD1, BAZ1A, BCL11A, BCOR, BEND5, BIRC5, BPHL, BTG3, C14orf93, CARHSP1, CBX2, CCDC14, CCDC34, CCDC77, CCDC90B, CCN2, CCNA2, CCNB2, CCND2, CD24, CD276, CD93, CDC20, CDC45, CDCA5, CDCA7, CDH24, CDK10, CDK2, CDK4, CDK5RAP3, CDK6, CELSR3, CENPE, CENPF, CENPK, CENPV, CENPW, CEP41, CHGA, CHTF18, CKAP2L, CKS1B, CKS2, CLDN15, CLPTM1L, COL3A1, COMMD6, CPXM1, CRACD, CRMP1, CSK, CSNK1E, CSTF3, CTHRC1, CTXN1, CUX2, CXADR, DACH1, DAP, DBN1, DCAF12, DCAF7, DCX, DENND2A, DKC1, DPYSL3, DPYSL4, DRAXIN, DSE, DVL3, DYNC2I2, DYNLT1, DYRK2, E2F2, E2F3, E2F5, EBF3, EBPL, EFHC1, EFNB3, EFS, EIF3B, ELP2, ENAH, EP400, ERCC1, EYA2, EZH2, EZR, F12, FAM110A, FANCD2, FANCL, FBLN1, FBXO46, FHOD3, FKBP5, FNBP1L, FOXM1, FOXN4, GAA, GADD45G, GAR1, GINS2, GNG2, GNG4, GNL2, GNL3, GPC2, GPX7, GSE1, GTF2IRD1, GTPBP3, HDAC2, HMG20B, HMGB2, HMGB3, HMGN1, HMGN2, HNRNPA1, HNRNPAB, HNRNPUL1, HRK, HROB, IFNGR2, IGDCC3, IGDCC4, ILF2, ILF3, IMPDH1, IMPDH2, INSM1, IQCN, IRF2BP2, ITGB1, IVNS1ABP, JADE3, KATNIP, KCNB2, KCNQ2, KDM1A, KDM5B, KIF11, KIF15, KIF20A, KIF21B, KIFC1, KLHDC8A, KLHL29, KNTC1, KPNB1, LBR, LHX2, LIG1, LMNB2, LPAR2, LRBA, MACROH2A2, MAD2L1, MAFB, MAP4K4, MAPRE1, MBD6, MCM10, MCM2, MCM7, MDK, MED24, MELK, MEX3B, MFAP2, MGP, MIDN, MIS18BP1, MMD, MMP11, MSI1, MST1, MTA1, MTAP, MTHFD2, MXD3, MYB, NCAPD2, NCAPG, NCOR2, NEK2, NELL2, NEUROG1, NKIRAS2, NME1-NME2, NMU, NPM3, NPTX2, NT5DC2, NUDT1, NUP93, NUSAP1, OCIAD2, ODAD4, ODC1, OIP5, ONECUT2, OSBPL7, OTX2, PBX4, PCBP4, PCDHA2, PCGF2, PCLAF, PDIA5, PDLIM7, PGD, PHC2, PHF21B, PLIN2, PLK4, PMEPA1, PODXL, POLD1, POLE2, PPP1R10, PPP1R14B, PPP1R18, PRC1, PRDM8, PRKX, PRL, PSME2, PTBP1, PTBP3, PTMA, PTPRO, PTTG1, PUM3, PYCR1, RACGAP1, RAD51AP1, RBMX, RCC2, RCOR2, REC8, RFC4, RND3, RNF44, ROBO3, RPAIN, RPLP0, RPLP1, RPN2, RPS15A, RPS2, RPS27, RUVBL1, RYK, SBSPON, SCN3B, SEMA6D, SETDB1, SGSH, SLC25A39, SLC29A4, SLCO2A1, SMARCC1, SMARCD1, SMC3, SMC4, SMN1, SNRPB2, SNRPF, SOWAHC, SOX11, SOX4, SPIN4, SRC, ST8SIA2, STARD13, STIL, STMN1, SUSD1, SVIL, TAF1C, TAGLN2, TBC1D14, TBCD, TCF3, TEAD2, TGFBI, TGIF1, TIA1, TIMELESS, TLK2, TMEM181, TMEM43, TMEM91, TMEM94, TMEM97, TMSB10, TOP2A, TP53TG3, TPX2, TRAF5, TRIP13, TRMT5, TRO, TROAP, TSEN34, TTK, TTLL3, TUBB, TYMS, UBE2C, UBE2T, UHRF1, UNK, USP36, VANGL2, VASH1, VASH2, VAT1, VEZF1, VPS37B, VWF, WDR6, WEE1, XPR1, YBX1, YPEL1, ZDHHC22, ZFP90, ZNF135, ZNF217, ZNF462, ZNF581, ZSCAN2, ZSWIM4, ZWILCH, ZWINT

Column: 40478_2015_266_MOESM4_ESM.xlsx-Mb_v_Cerebellum-Symbol_1
Genes (789): ABCA2, ABCA5, ABHD12, ABHD6, ABHD8, ABLIM1, ABLIM2, ABLIM3, ABTB1, ACBD7, ACOT7, ACSBG1, ACSS1, ACYP2, ADAM11, ADAMTSL2, ADAP1, ADD3, ADGRB3, ADHFE1, ADORA1, AFAP1L2, AFF2, AFTPH, AGAP3, AGT, AHCYL1, AIF1L, AK5, AKAP7, ALDH1A1, ALDH1L1, ALDH2, ALDH5A1, ALDH6A1, ALDOC, ALOX5, ALS2, AMPH, ANK1, ANK2, ANK3, ANKRD34A, ANKRD9, ANLN, ANXA11, ANXA7, APLP1, APMAP, APOE, AQP4, ARFGEF3, ARHGAP21, ARHGDIG, ARHGEF7, ARPP21, ASGR1, ASIC2, ASPA, ASPH, ASPHD2, ASTN1, ATP10B, ATP1A1, ATP1A2, ATP1B1, ATP1B2, ATP2B1, ATP2B2, ATP2B3, ATP6V0C, ATP6V0E2, ATP6V1C1, ATP6V1E1, ATP6V1G2, ATXN1, AVPI1, B3GNT6, BAALC, BAG3, BBOX1, BCAN, BCL2L2, BCL6, BDNF, BEND6, BEX5, BHLHE41, BRINP3, BSCL2, BSN, BTBD3, C14orf132, C1orf21, C6orf136, CA10, CA11, CA2, CA8, CACNB2, CADM2, CADM3, CADM4, CADPS2, CALB2, CALM1, CALM3, CALN1, CALY, CAMK2A, CAMK2B, CAMK2G, CAMK2N2, CAMKK2, CAMTA1, CAP2, CAPN3, CBLN1, CBLN3, CBS, CBX7, CCKBR, CCND3, CCPG1, CD47, CD81, CD83, CD99L2, CDC25B, CDC42EP4, CDH10, CDH7, CDK18, CDKN2D, CDR2L, CDS1, CEND1, CERT1, CGN, CHCHD10, CHN1, CHN2, CHRD, CKB, CKMT1A, CLCNKA, CLDN10, CLDND1, CLSTN1, CLSTN3, CLTA, CLU, CMTM4, CNDP1, CNP, CNTN2, CNTN6, CNTNAP1, CNTNAP4, COBL, CORO2A, COX4I1, COX5B, COX7A1, CPEB1, CPEB3, CPLX1, CPLX2, CREB5, CRY2, CRYAB, CRYM, CSDC2, CSRP1, CST3, CX3CR1, CYFIP2, CYP26B1, CYP2J2, CYP4F11, CYP4X1, CYSTM1, DAAM2, DAO, DBNDD2, DENND5A, DHCR24, DIPK1C, DIRAS2, DKK3, DLG2, DLG4, DNAJA4, DNAJC12, DNER, DNM1, DNM3, DOC2A, DPF3, DPP6, DPYSL2, DTNA, DYNC1I1, ECRG4, EDNRB, EEF1A2, EFCAB14, EFEMP1, EFHD1, EFR3A, EHD1, ELK1, ELMO1, ELMOD1, ELOVL4, ENDOD1, ENHO, ENO2, ENPP2, ENTPD6, ENTREP1, EPB41L1, EPB41L3, EPDR1, EPHA4, EPHB1, EPS15, ERMN, ETNPPL, ETV1, EVI2A, FABP7, FAIM2, FAM107A, FAM110B, FAM131A, FAM131C, FAM241B, FAT2, FAXDC2, FBXL16, FBXO2, FEM1C, FEZ1, FEZ2, FGF12, FGF14, FGFR3, FGL2, FOXN3, FRRS1L, FUT8, FUT9, FXYD1, GABARAPL1, GABARAPL2, GABBR1, GABBR2, GABRA1, GABRA2, GABRB1, GABRD, GABRG2, GAD2, GALNT9, GAMT, GARNL3, GAS7, GATM, GCA, GCHFR, GFAP, GFOD1, GFOD2, GJA1, GJB6, GJC2, GLDN, GLRX, GLS, GLS2, GLUD1, GMFB, GNAO1, GNB5, GNG3, GNG7, GOT1, GPC5, GPD1L, GPM6B, GPR162, GPR37, GPR37L1, GPR83, GPRC5B, GPRC5C, GRAMD2B, GRIA4, GRIN1, GRIN2C, GRM1, GRM3, GRM4, GSTM3, GYG1, HABP4, HACD2, HAGH, HAPLN4, HEPACAM, HERC3, HES5, HIGD1A, HK1, HLF, HNMT, HOMER3, HOPX, HPCAL1, HPCAL4, HS3ST1, HSD17B14, HSD17B6, HSPA2, HSPB2, ICA1, IDH3A, IDNK, IFIT1, IGSF1, IL16, IL17D, IL17RB, IL1RAPL1, ING3, INPP1, INPP5J, IPCEF1, ITGAV, ITGB1BP1, ITM2B, ITPKA, ITPKB, ITPR1, JADE2, JAZF1, JPH1, JPH4, KCNAB1, KCND2, KCNJ12, KCNJ16, KCNK1, KCNN2, KCNT1, KCTD2, KCTD8, KIAA0319, KIAA0513, KIAA1549L, KIF1A, KIF21A, KIFC2, KIT, KLC1, KLF13, KLF9, KLHL3, KLHL5, KLK6, KNDC1, KRT222, LAMP2, LANCL1, LARGE1, LARP6, LCAT, LDLRAP1, LGI1, LHFPL6, LHPP, LIMA1, LINGO4, LIPG, LMBRD1, LMTK3, LPAR1, LPCAT4, LPL, LRCH1, LRP1B, LRRC26, LRRC3B, LURAP1L, LY6E, LYN, LYSMD2, MAGEE1, MAL, MAL2, MAP1A, MAP1LC3B, MAP2K1, MAP3K5, MAP4, MAP6D1, MAP7, MAP7D2, MAPK4, MAPK9, MAPRE3, MBNL2, MBP, MCTP1, MCU, MDH1, MEGF10, MEIS1, METRN, MFF, MGARP, MGAT3, MGLL, MGST1, MICAL2, MICU3, MINAR1, MSRA, MT1E, MT3, MTCL1, MTMR7, MTURN, MTUS1, MX1, MXD4, MYBPC1, MYO5C, NAP1L2, NAP1L3, NAPB, NAPEPLD, NAV3, NBPF10, NCDN, NCEH1, NCOA7, NCS1, NDEL1, NDFIP1, NDFIP2, NDRG2, NDRG3, NDRG4, NEBL, NECAP1, NEFH, NEFM, NHERF1, NINJ2, NIPAL3, NKX2-2, NKX6-2, NLGN1, NMNAT2, NPAS3, NPTN, NPTX1, NR1D2, NR4A2, NRIP2, NRIP3, NRXN2, NRXN3, NSF, NSG1, NTRK2, OGDHL, OLFM1, OLIG1, OMG, OPALIN, OPCML, OPTN, OSBPL2, OSTF1, OXR1, P2RX4, PACSIN1, PAK1, PAK5, PANK1, PANX2, PAQR6, PAQR8, PARD6A, PC, PCDH9, PCP4, PCSK1N, PCYT2, PDE1A, PDXP, PEA15, PEG3, PER3, PFKP, PHLDB1, PHYHIP, PIK3IP1, PINK1, PIP4P2, PISD, PITHD1, PITPNM1, PKIB, PLA2G4C, PLAAT3, PLCXD3, PLD5, PLEKHB1, PLEKHB2, PLLP, PLP1, PLPP3, PMP2, POLB, PON2, PPARGC1A, PPARGC1B, PPFIA4, PPIP5K1, PPM1H, PPP1R14A, PPP1R16B, PPP1R17, PPP1R3F, PPP3CA, PPP3CB, PPP4R4, PRCP, PRDX5, PRKCD, PRKCE, PRKCZ, PRNP, PRODH, PRRT1, PRRT3, PRSS3, PRUNE2, PSD2, PSD3, PTCHD1, PTGDS, PTPRE, PTPRM, PURA, PVALB, PYCARD, PYGB, QDPR, RAB11FIP5, RAB15, RAB31, RAB33A, RAB37, RAB5A, RAB6B, RAB9B, RABGGTB, RALGDS, RAP1GAP, RAPGEF4, RASGRP1, RASSF2, RASSF7, RCAN1, RCAN2, REEP2, RELL2, RETREG1, RFTN2, RGCC, RGS11, RGS7, RGS7BP, RIMS1, RIMS3, RIT2, RLIG1, RND2, RNF112, RNF175, RNH1, RPS6KA2, RPS6KA4, RPS6KA5, RTN4, RTN4R, RUSC1, RYR1, RYR2, S100A13, S1PR5, SAMD14, SASH1, SC5D, SCD, SCD5, SCG3, SCG5, SCGN, SCHIP1, SCN1B, SCN2A, SCN2B, SCN4B, SCRG1, SCRN1, SDC4, SEC62, SELENOM, SELENOP, SELENOW, SERP2, SERPINE2, SERPINI1, SFT2D1, SFXN5, SGPP2, SGSM1, SH3GL2, SH3GLB2, SHANK2, SHANK3, SIRPA, SKP1, SLC12A5, SLC17A7, SLC18B1, SLC1A3, SLC25A12, SLC25A18, SLC25A23, SLC25A4, SLC2A6, SLC31A2, SLC35F4, SLC36A1, SLC41A3, SLC44A1, SLC4A4, SLC5A11, SLC6A1, SLC6A17, SLC7A10, SLC8A2, SLC9A6, SLCO1A2, SLCO3A1, SLITRK3, SLITRK4, SMOX, SNAP25, SNAP91, SNCA, SNCB, SNCG, SNPH, SNRK, SNRNP25, SNRPN, SNURF, SNX10, SOCS5, SORBS3, SORL1, SOWAHA, SOX2, SOX21, SOX8, SPARCL1, SPATA2, SPHKAP, SPINT2, SPOCK2, SPRY2, SPRYD3, SRGAP2, SRI, SRPX, SSPN, SSX2IP, ST3GAL6, ST6GALNAC6, ST8SIA1, STEAP2, STK39, STON1, STUB1, STXBP1, STXBP6, SUCLA2, SULT4A1, SV2A, SVEP1, SYBU, SYN1, SYN2, SYNDIG1, SYNGR1, SYNGR3, SYNJ1, SYNM, SYNPR, SYT1, SYT11, TAGLN3, TCEAL2, TCEAL3, TCEAL6, TCEAL7, TECR, TEF, TF, TFAP2B, THY1, TIAM1, TIAM2, TIMP4, TJP2, TLE4, TM2D2, TMEM144, TMEM14A, TMEM151A, TMEM163, TMEM178A, TMEM266, TMEM47, TMEM59L, TMEM63A, TMEM74, TMEM9B, TMOD1, TNFRSF25, TNFSF12, TNS3, TOLLIP, TPMT, TPRG1L, TPRN, TRIM2, TRIM9, TSC22D4, TSPAN7, TSPYL1, TSPYL2, TST, TTC9B, TTYH1, TUBA4A, TUBG2, TYRO3, UBASH3B, UBE2E2, UBL3, UGT8, UNC13C, UPP1, UST, VAMP1, VAMP2, VIPR1, VSIG8, VSNL1, WFDC1, WFS1, WWC1, YPEL4, YWHAH, ZCCHC12, ZCCHC24, ZDHHC14, ZFYVE21, ZNF365, ZP2

Column: 40478_2015_266_MOESM4_ESM.xlsx-ATRT-Symbol
Genes (509): ABCA1, ABL1, ACTL6A, ADAMTS9, ADGRL2, ADM, AEN, AHCY, AHNAK, ALDH7A1, ALG8, ALKBH2, ALYREF, ANG, ANGPT2, ANKRD36, ANKRD36B, ANXA2, AP3M1, APEX1, ARHGAP17, ARHGEF10, ARID1A, ARID3B, ARL6IP6, ASPM, ATAD2, ATF5, ATP11C, ATRAID, AURKA, AURKB, BAIAP2L1, BARD1, BCL2L12, BEX3, BIRC5, BNIP2, BORA, BTG3, BUB1, C1RL, C5orf15, CA12, CAD, CARD8, CASP2, CBX5, CCDC102A, CCDC14, CCDC34, CCNA2, CCNB2, CCND1, CCND2, CCNG1, CCNL1, CD24, CD276, CDC20, CDC45, CDCA3, CDCA4, CDCA5, CDCA7, CDCA8, CDK2, CDK4, CDK5RAP2, CDK5RAP3, CDO1, CDT1, CENATAC, CENPA, CENPE, CENPF, CENPK, CENPN, CENPW, CEP135, CEP55, CEP95, CHEK1, CHSY1, CHTF18, CKAP2L, CKAP4, CKLF, CKS1B, CKS2, CMTM3, CMTM8, CNIH4, COL3A1, COL4A1, COL4A5, COL5A2, COL6A1, COMMD2, COMMD6, COPB2, CPSF3, CRLS1, CRYZ, CSTF3, CTNNA1, CTNNAL1, CTNND1, CTPS2, CYB5B, DBN1, DDX21, DDX39A, DDX3X, DENND1A, DEPDC1B, DHX32, DHX40, DLGAP5, DNAAF5, DNAJC9, DOCK7, DRD4, DVL3, DYNC2I2, DYNLT1, E2F2, E2F3, E2F5, E2F7, ECHDC3, ECT2, EEF1D, EEF2, EIF3A, EIF3B, EIF3F, EIF3H, EIF3M, EIF4A1, EIF4A3, EIF4E2, EML4, ENOSF1, ENTR1, EPHB4, ERGIC3, EZR, F2R, FAAP20, FAM111A, FANCD2, FANCI, FBL, FBXO46, FBXO5, FNBP1L, FNBP4, FOXM1, FSTL1, FZD2, GART, GINS2, GNG5, GNL2, GNL3, GNS, GSPT1, GTF2IRD1, GTPBP3, GUSB, H2AC18, H2AC20, H2BC12, H2BC5, HDAC1, HDAC2, HELLS, HJURP, HK2, HMG20B, HMGB2, HMGN1, HMGN2, HMMR, HNRNPAB, HNRNPUL1, HROB, HSPA4, HSPD1, HYAL2, ID1, ID3, IDH1, IGF2BP2, IGF2BP3, ILF2, ILF3, IMPA2, IMPDH2, INPPL1, IPO4, IQCN, ISYNA1, ITGB1, KDELR1, KDELR2, KDM5B, KIF11, KIF14, KIF15, KIF20A, KIF20B, KIF23, KIF2C, KIFC1, KNTC1, KPNA2, KPNB1, KRTCAP2, LAPTM4B, LMNB2, LRRC42, LSM2, LSM5, LSM7, MACROH2A2, MAD2L1, MANF, MAPRE1, MCM10, MCM2, MCM3, MCM6, MCM7, MCUB, MDK, MELK, METTL3, MEX3B, MGME1, MOV10, MRPL11, MRPS6, MSH6, MST1, MTA3, MTHFD2, MUC1, MXD3, MYO1B, N4BP2, NBPF11, NBPF14, NBPF3, NCAPG, NDC80, NEK2, NEMP1, NME4, NOC3L, NONO, NOTCH2, NOTCH3, NOX4, NPEPL1, NPHP3, NPM3, NSA2, NSUN7, NT5DC2, NUAK2, NUDT1, NUDT5, NUP107, NUP160, NUP205, NUP37, NUSAP1, OCIAD2, ODAD4, OIP5, OSTC, P3H4, P4HA1, P4HB, PABPC1, PAICS, PARP4, PAXBP1, PBK, PCDHB2, PCDHB9, PCLAF, PCNA, PCNX4, PDLIM7, PDPN, PFN1, PGLS, PHACTR4, PHC1, PHF13, PHF21A, PIM1, PLAGL1, PLGRKT, PLIN2, PLIN3, PLK4, PLSCR3, PNISR, PNN, POC1A, POFUT2, POGLUT3, POLD1, POLE2, POLQ, PPP1R14B, PRC1, PRDM16, PRDX4, PROS1, PSME2, PSME4, PTBP1, PTGR1, PTTG1, PXDN, RAB32, RAB34, RACK1, RAD51AP1, RAD54B, RARS1, RBMX, RCC2, RCN1, REC8, REPIN1, RFC4, RFC5, RMI2, RNASE4, ROMO1, RPAIN, RPL10A, RPL11, RPL12, RPL13A, RPL17, RPL18A, RPL23, RPL27A, RPL34, RPL36, RPL39, RPL39L, RPL4, RPL5, RPL6, RPL7, RPL8, RPLP0, RPLP1, RPN2, RPS13, RPS14, RPS15A, RPS17, RPS18, RPS19, RPS2, RPS20, RPS27, RPS27A, RPS27L, RPS3, RPS3A, RPS4X, RPS5, RPS6, RPS9, RRM1, RTRAF, RUVBL1, RYK, S100A10, SALL4, SCRIB, SEC11A, SEC61A1, SELENON, SGSH, SH3BP4, SHROOM3, SIX5, SKP2, SLC25A15, SLC39A1, SLC44A1, SLC6A16, SLC75A1, SMARCA1, SMARCC1, SMC3, SMC4, SMO, SNRPA, SNRPB, SNRPC, SNRPF, SNRPG, SPIN4, SPNS1, SRRT, SRSF9, SSR2, STAT3, STIL, STK3, STK36, STT3A, SVIL, TBL1X, TCEAL9, TCF3, TCTN1, TCTN3, TEAD2, TFPI, TGIF1, TGIF2, THBS3, TIA1, TIAL1, TIMELESS, TK1, TMEM106C, TMEM123, TMEM43, TMEM98, TMX1, TNFRSF10B, TOP2A, TP53I13, TP53INP1, TPR, TPX2, TRAF5, TRIM28, TRIP13, TRIP6, TRIT1, TRMT5, TRO, TROAP, TRRAP, TSEN34, TTK, TTLL3, TUBB, TUBB6, TUT4, TXLNA, TXNDC17, TXNDC5, TYMS, UBE2C, UBE2I, UHRF1, UIMC1, VCL, VGLL4, VIM, WDR12, WDR54, WDR6, WDR75, WDR90, WEE1, WLS, WRN, WSB1, XPR1, XRN2, XXYLT1, YAP1, YBX1, YBX3, YES1, ZC3HC1, ZCCHC7, ZFHX3, ZFP36L1, ZFP36L2, ZNF20, ZNF217, ZNF22, ZNF274, ZNF362, ZNF503, ZNF514, ZNF581, ZNF618, ZNF83, ZSWIM4, ZWINT

Column: 40478_2015_266_MOESM4_ESM.xlsx-ATRT-Symbol_1
Genes (987): AAK1, ABCA2, ABCA8, ABCC8, ABCG4, ABHD12, ABHD14A, ABHD6, ABHD8, ABLIM2, ABLIM3, ABTB1, ACHE, ACKR1, ACO2, ACOT7, ACSL4, ACTL6B, ACYP2, ADAM11, ADAMTSL2, ADAP1, ADARB1, ADARB2, ADCY1, ADCYAP1, ADIRF, ADORA1, AFAP1L2, AFF2, AFTPH, AGAP3, AGT, AHCYL1, AIF1L, AK5, AKAP11, AKAP6, AKR1C3, ALDH1A1, ALDH1L1, ALDH2, ALDH5A1, ALDH6A1, ALDOC, AMER2, AMPH, ANK3, ANKRD34A, ANKRD35, ANKRD9, ANKS1B, ANO4, ANXA7, AP1S1, AP1S2, AP2A2, AP2M1, AP3B2, APLP1, APP, AQP4, ARF3, ARFGEF3, ARHGAP20, ARHGAP23, ARHGDIG, ARHGEF12, ARHGEF4, ARHGEF7, ARPP21, ART3, ASIC2, ASPA, ASPH, ASPHD1, ASPHD2, ASTN1, ASTN2, ATL1, ATP10B, ATP1A1, ATP1B1, ATP2A2, ATP2B1, ATP2B2, ATP2B3, ATP5F1D, ATP5ME, ATP6V0A1, ATP6V0B, ATP6V0C, ATP6V0D1, ATP6V0E2, ATP6V1A, ATP6V1B2, ATP6V1C1, ATP6V1E1, ATP6V1G2, ATP6V1H, ATP9A, ATXN1, B3GAT1, B3GNT6, B4GALT6, BAALC, BAIAP2, BBOX1, BBS7, BCAN, BCAP29, BCAS1, BCL2L2, BDNF, BEGAIN, BEND6, BEST1, BEX1, BEX2, BEX4, BEX5, BHLHE41, BIN1, BMERB1, BOK, BRSK1, BRWD1, BSCL2, BSN, BTBD3, BTBD8, C6orf136, CA10, CABP1, CACNA1A, CACNA1G, CACNG2, CADM3, CADPS, CADPS2, CALM1, CALM2, CALM3, CALY, CAMK1, CAMK1D, CAMK2B, CAMK2G, CAMK2N1, CAMK2N2, CAMKK2, CAMSAP2, CAPN3, CARMIL2, CBX6, CBX7, CCDC85A, CCDC92, CCKBR, CCM2, CCNI, CD200, CD47, CD83, CD99L2, CDC50A, CDH12, CDH18, CDK18, CDK5, CDK5R2, CDKN2D, CDS1, CEBPA, CELF2, CELF3, CEND1, CERT1, CHCHD10, CHD5, CHGB, CHN1, CHN2, CHRD, CIPC, CISD1, CKMT1A, CKMT1B, CLCA4, CLDND1, CLEC2L, CLIP3, CLSTN1, CLSTN3, CLTA, CLTB, CLU, CMTM4, CMTM5, CNDP1, CNNM1, CNP, CNRIP1, CNTN1, CNTN2, CNTNAP4, CNTNAP5, COBL, CORO1A, CORO2B, COX7A1, CPE, CPEB1, CPEB2, CPEB3, CPLX1, CPLX2, CPNE6, CRY2, CRYAB, CRYM, CSDC2, CSRP1, CTIF, CTNNA2, CTNND2, CX3CR1, CXXC5, CYCS, CYFIP2, CYGB, CYP2J2, CYP4X1, DAAM2, DACT3, DBI, DBNDD2, DCLK1, DCXR, DEAF1, DEPTOR, DEXI, DGCR6, DGKB, DGKG, DHCR24, DIPK1C, DIRAS2, DKK3, DLG2, DLG4, DMTN, DNAJA4, DNAJB2, DNAJC12, DNAJC27, DNER, DNM1, DNM3, DOC2A, DOCK9, DPP10, DPP6, DPP7, DPYSL2, DSTYK, DTNA, DUSP26, DUSP8, DYNC1I1, DYNLRB1, ECE2, ECPAS, EEF1A2, EFHD1, EFR3A, EIF1AY, EIF4A2, ELAVL3, ELMO1, ELMOD1, ELOVL4, ENDOD1, ENHO, ENO2, ENPP4, ENPP5, ENPP6, ENTPD6, EPB41L1, EPB41L3, EPB41L4B, EPDR1, EPHA5, EPHB1, EPN2, EPS15, ERBB3, ERC2, ERICH3, ERMN, ESRRG, ETNPPL, EVI2A, EVI5L, FAAH, FAIM2, FAM131A, FAM174A, FAM234B, FAM241B, FAM50B, FAR1, FAT3, FBXL15, FBXL16, FBXO2, FBXO31, FBXO41, FEZ1, FGF1, FGF12, FGF14, FGFR3, FKBP2, FMN2, FNDC5, FRMPD4, FRRS1L, FSTL5, FXYD1, FXYD6, GABARAPL1, GABARAPL2, GABBR1, GABBR2, GABRA1, GABRA2, GABRB1, GABRB3, GABRD, GABRG2, GAD1, GALNT13, GALNT18, GALNT9, GAP43, GAS7, GATM, GCAT, GDAP1, GDF10, GDI1, GFAP, GFOD1, GFRA2, GHITM, GJB6, GJC2, GLDN, GLRA2, GLRB, GLRX, GLS, GLS2, GMFB, GNA11, GNAO1, GNB5, GNG3, GNG7, GOLGA7B, GOLT1A, GOT1, GPC5, GPIHBP1, GPM6A, GPM6B, GPR162, GPR22, GPR37, GPR37L1, GPR62, GPR83, GPRC5B, GPRIN1, GRIN1, GRIN2C, GRM1, GRM2, GSTM3, GUCY1B1, GUK1, H3-3B, HABP4, HAGH, HAPLN4, HEPACAM, HIGD1A, HIPK2, HLF, HMGCLL1, HNMT, HNRNPUL2, HOPX, HOXD1, HPCA, HPCAL1, HPCAL4, HPRT1, HS3ST1, HSD17B6, HSPA12A, HSPA2, ICA1, IDH3A, IGSF21, IL17D, IL17RB, IL1RAPL1, ING3, INPP1, INPP5A, INPP5J, IPCEF1, IQSEC2, ITM2B, ITPK1, ITPKA, ITPR1, JADE2, JAKMIP3, JAZF1, JPH1, JPH3, JPH4, KCNA1, KCNAB1, KCNB1, KCND2, KCNIP3, KCNIP4, KCNJ12, KCNJ16, KCNJ6, KCNK1, KCNK12, KCNK4, KCNMA1, KCNMB4, KCNQ2, KCNT1, KCTD2, KCTD8, KDM5D, KHDRBS3, KIAA0319, KIAA0513, KIAA1549L, KIF1A, KIF3C, KIF5A, KIFC2, KIT, KLC1, KLHDC3, KLHL2, KLHL32, KLK6, KLK7, KNDC1, KRT17, KRT222, LANCL1, LARGE1, LGI3, LHFPL4, LHPP, LIN7B, LMTK3, LPAR1, LPAR5, LRFN5, LRP3, LRP8, LRRC3B, LRRC4C, LYSMD2, MADD, MAG, MAGEE1, MAL, MAL2, MAP1A, MAP1LC3A, MAP3K5, MAP4, MAP6D1, MAP7, MAP7D2, MAPK1, MAPK10, MAPK11, MAPK3, MAPK4, MAPK8IP2, MAPK8IP3, MAPK9, MAPRE2, MAPRE3, MAPT, MBNL2, MBP, MCTP1, MDH1, MEF2D, METRN, MGAT3, MGLL, MICAL2, MICU3, MLC1, MOAP1, MOBP, MOG, MPP1, MPP2, MRAP2, MRAS, MT1M, MT3, MTCH1, MTMR9, MTURN, MTUS1, MYBPC1, MYCBP2, MYLIP, MYRF, MYRIP, MYT1L, NAP1L2, NAP1L3, NAP1L5, NAPB, NCAN, NCDN, NCOA7, NCS1, NDEL1, NDFIP1, NDP, NDRG1, NDRG2, NDRG3, NDST3, NDUFS7, NEBL, NECAP1, NEFH, NEFL, NEFM, NELL1, NEU4, NEUROD2, NFIX, NGRN, NICN1, NIPAL3, NKIRAS1, NKX2-2, NKX6-2, NLGN4Y, NMNAT2, NOL4, NPTN, NPTX1, NPTXR, NR1D2, NR3C2, NRIP3, NRN1, NRSN1, NRSN2, NRXN1, NRXN2, NSF, NTRK2, NTSR2, NUAK1, NUDCD3, OAZ1, OGDHL, OLFM1, OLFM3, OLIG1, OLIG2, OMG, OPALIN, OPCML, OPRL1, OPTN, OSBPL2, OSTF1, OXCT1, OXR1, P2RX7, P2RY12, P4HTM, PABPC1L2B, PACSIN1, PAFAH1B1, PAK5, PAK6, PALM, PALM2AKAP2, PANX2, PAQR6, PARD6A, PC, PCDH9, PCDHAC2, PCMT1, PCSK1N, PCYT2, PDE4B, PDIA2, PDP1, PDPK1, PDXP, PDZD2, PDZD4, PEA15, PEBP1, PELI3, PEX11B, PEX16, PGBD5, PGM2L1, PHACTR3, PHYHIP, PHYHIPL, PI4KA, PIK3IP1, PIK3R1, PIN1, PINK1, PIP5K1C, PISD, PITHD1, PJA2, PKP4, PLA2G4C, PLCB1, PLCH2, PLCL2, PLCXD3, PLEKHB1, PLEKHB2, PLEKHG3, PLEKHH1, PLLP, PLP1, PLPP7, PMM1, PNKD, PPFIA2, PPIP5K1, PPM1K, PPP1R13B, PPP1R14A, PPP1R16B, PPP1R1B, PPP1R3F, PPP2CA, PPP2CB, PPP2R2B, PPP2R2C, PPP2R5B, PPP3CA, PPP3CB, PPP3R1, PPP4R4, PRDM8, PRDX5, PREPL, PRICKLE1, PRKACB, PRKCB, PRKCD, PRKCE, PRKCZ, PRNP, PRRG1, PRRT1, PRRT3, PRSS3, PRUNE2, PSD2, PTGDS, PTGES2, PTPN20, PTPRE, PTPRN, PTPRR, PURA, PVALB, PYGB, QDPR, RAB11FIP4, RAB11FIP5, RAB15, RAB26, RAB33A, RAB37, RAB3IP, RAB40B, RAB40C, RAB4B, RAB6B, RAB9B, RABEP1, RALGDS, RALGPS1, RALYL, RAMP1, RANGAP1, RAP1GAP, RAP1GAP2, RAP2A, RAPGEF4, RASGRP1, RASL11B, RASSF6, RBFOX1, RCAN2, REEP1, REEP5, RELL2, RETREG1, RGCC, RGN, RGS17, RGS7, RGS7BP, RIMS3, RIMS4, RIT2, RLIG1, RNF112, RNF157, RNF41, ROGDI, RPRML, RPS4Y1, RPS6KA2, RPS6KA5, RTL8C, RTN1, RTN3, RTN4, RTN4R, RUNDC3A, RUNDC3B, RYR2, S100A13, S1PR5, SAMD14, SAP18, SBF1, SCAMP5, SCD5, SCG3, SCHIP1, SCN1B, SCN2A, SCN2B, SCN4B, SDC4, SEC14L5, SEC62, SELENOP, SELENOT, SEMA4D, SERGEF, SERINC3, SERP2, SERPINE2, SEZ6L2, SFXN5, SGIP1, SGPP2, SGSM1, SH3BGRL2, SH3GL2, SH3GL3, SH3GLB2, SHANK2, SHANK3, SHISAL1, SHTN1, SIRPA, SKAP2, SKP1, SLAIN1, SLC12A5, SLC17A7, SLC1A2, SLC22A17, SLC24A3, SLC25A12, SLC25A22, SLC25A23, SLC25A27, SLC31A2, SLC32A1, SLC38A1, SLC39A12, SLC44A1, SLC4A4, SLC5A11, SLC6A1, SLC6A15, SLC6A17, SLC6A9, SLC7A14, SLC8A2, SLCO1A2, SLCO1C1, SLITRK4, SLN, SMAP2, SMARCB1, SMDT1, SMOX, SNAP25, SNAP91, SNCA, SNCB, SNORC, SNPH, SNRK, SNRPN, SNU13, SNURF, SNX30, SOBP, SORL1, SOWAHA, SOX10, SPARCL1, SPATA2, SPHK2, SPHKAP, SPMIP6, SPOCK1, SPOCK2, SPRYD3, SPTAN1, SPTBN4, SRARP, SRPK2, SRRM4, SSX2IP, ST18, ST3GAL5, ST3GAL6, ST6GALNAC6, ST8SIA3, STAMBPL1, STEAP2, STMN2, STOML1, STUB1, STX1A, STXBP1, SULT4A1, SUN2, SV2A, SV2B, SVOP, SYN1, SYN2, SYNDIG1, SYNGR1, SYNGR3, SYNJ1, SYNPR, SYP, SYT1, SYT11, SYT13, SYT7, TACC1, TAGLN3, TCEAL2, TCEAL3, TCEAL6, TCEAL7, TEF, TERF2IP, TEX2, TF, THRA, THY1, TLE5, TLN2, TMCC2, TMEM119, TMEM121B, TMEM125, TMEM130, TMEM144, TMEM151A, TMEM163, TMEM178A, TMEM25, TMEM59L, TMEM63A, TMEM74, TMEM9B, TMOD1, TNFSF12, TNK2, TOLLIP, TP53INP2, TPD52, TPMT, TPPP, TPRG1L, TPRN, TRIM23, TRIM9, TSC22D4, TSPYL1, TSPYL2, TSPYL4, TSR2, TTC9B, TTYH2, TUBA4A, TUBG2, TYRO3, UBE2E2, UBE2L3, UBL3, UBL4A, UGP2, UGT8, UNC13C, UNC79, UQCR10, UQCRB, USP11, USP46, VAMP1, VAMP2, VAMP4, VIPR1, VSNL1, VXN, WASF3, WBP2, WDR7, WFDC1, WFS1, XK, XKR4, YAF2, YPEL3, YPEL4, YWHAB, YWHAG, YWHAH, ZBTB16, ZC2HC1A, ZCCHC12, ZCCHC24, ZDHHC11, ZEB2, ZFPM2, ZFYVE21, ZNF365, ZNF385B, ZNF385D, ZNF536, ZNF540

Column: 40478_2015_266_MOESM4_ESM.xlsx-papilloma-Symbol
Genes (564): ABCC4, ABCC5, ACACB, ACADVL, ACCS, ACTL6A, ADGRA3, AEN, AHNAK, AKAP13, AKAP14, AKNA, ANO6, ANTXR1, ANXA2, ANXA5, ARAF, ARAP1, ARHGDIB, ARSD, ATP11C, ATP6V0E1, ATRAID, BAIAP2, BAIAP3, BAMBI, BBS1, BBS4, BBS9, BCAS4, BCAT2, BCDIN3D, BCL2L12, BEST4, BEX3, BKGD, BRMS1, BTC, BTG3, C10orf67, C1QB, C1QC, C1QTNF5, C22orf15, C5orf15, C7orf57, CA2, CALML4, CALU, CASP2, CC2D2A, CCDC14, CCDC146, CCDC170, CCDC190, CCDC191, CCDC34, CCDC74A, CCDC81, CCND1, CD14, CD151, CD163, CD74, CDH23, CDK20, CDK5RAP2, CDK5RAP3, CDR2, CDRT4, CEBPB, CENATAC, CEP112, CETN2, CETN3, CFAP100, CFAP107, CFAP157, CFAP161, CFAP221, CFAP298, CFAP300, CFAP43, CFAP44, CFAP91, CFAP95, CFB, CGNL1, CHKA, CHSY1, CIB1, CIMAP3, CKAP4, CLDN1, CLDN2, CLIC1, CLIC6, CLNS1A, CLPTM1L, CLXN, CLYBL, CMBL, CMTM6, CNKSR3, COBLL1, COL18A1, COL4A5, COL4A6, COL6A1, COL8A2, COL9A1, COLEC12, COLQ, COPB1, COQ5, CPNE3, CPXM2, CREB3L2, CSAD, CSPP1, CTBS, CTNNAL1, CTPS2, CTSL, CUEDC1, CXCL16, CYB561, CYB561A3, CYB5D1, CYBA, DAB2, DAP, DAW1, DCDC1, DCTD, DDR2, DDX5, DENND2B, DHX40, DLEC1, DMD, DMKN, DNAAF10, DNAAF19, DNAAF3, DNAAF5, DNAH1, DNAH12, DNAH7, DNAI1, DNAI7, DNALI1, DNASE1L1, DNPH1, DOK7, DPAGT1, DPY30, DRAM1, DRC1, DRC11, DRC3, DRC9, DRD4, DSE, DUSP18, DYNC2I1, DYNLT1, DYNLT2B, DYNLT5, ECHDC2, EFCAB12, EFHC1, EFHC2, EIF2AK1, ELN, EML1, EML3, ENPP2, EPHB4, ERBB2, ERGIC3, ERLIN2, ERP29, ETNK2, EVC, EYA4, EZR, FAM111A, FAM156A, FBLN1, FBXW9, FCGBP, FCGRT, FGD2, FGF17, FLNB, FOLR1, FRMD3, FSTL1, FYB2, FZD2, FZD4, GFPT1, GLB1L2, GLIS3, GMPR, GNL3L, GNS, GPNMB, GRAMD2B, GSDMB, GSDMD, GSTK1, GSTP1, GULP1, GUSB, HCLS1, HDAC1, HDC, HEXB, HLA-A, HLA-DMB, HLA-DRA, HPS3, HSP90B1, HSPA5, HSPD1, HYDIN, ID3, IFT122, IFT43, IFT46, IFT56, IFT74, IFT88, IGFBP7, IGSF5, IL13RA1, IMPA2, INPPL1, INTU, IPO4, IQCK, ISYNA1, ITGB2, ITGB4, ITGB5, ITPRIP, JHY, KATNAL2, KAZALD1, KCNA5, KCNJ13, KDELR3, KIF24, KIF27, KLHDC8B, LAMA5, LAMB1, LEPR, LMX1A, LRATD2, LRBA, LRIG3, LRP5, LRRC43, LRRC56, LRRIQ1, LRRN2, LSM14A, LYN, MAK, MALSU1, MAP3K19, MAP3K20, MAPK15, MAPRE1, MARVELD2, MATN2, MBD6, MDFIC, MERTK, METRNL, MGAT1, MGST2, MIPEP, MIS12, MLEC, MLF1, MLLT1, MNS1, MORN2, MRPS6, MS4A6A, MSI1, MSI2, MSN, MSX1, MTA3, MTX1, MYO5C, MYO7A, MYOF, NAV2, NBPF11, NEK11, NFE2L1, NHS, NHSL3, NLRX1, NPEPL1, NR2F2, NSMAF, NSUN7, NUB1, NUCB2, NUP107, NUP160, NUP37, NUP62CL, NWD1, NXN, OCRL, ODAD1, ODAD4, ODF2, OMA1, OTX2, P3H2, P4HB, PAN2, PARP4, PASK, PBX4, PCGF2, PCNX4, PDGFRB, PDLIM5, PHKA2, PIERCE1, PKNOX2, PLAAT4, PLAGL2, PLEKHA4, PLEKHA7, PLGRKT, PLOD1, PLOD2, PLPP5, PLTP, PLXNB2, PNKP, PNN, PODXL, POFUT2, POGLUT3, PPHLN1, PPIC, PPP1R10, PPP1R15A, PPP1R16A, PRCP, PRDM16, PRKX, PRND, PROM1, PROS1, PRPS1, PSMF1, PSPH, PTBP1, PUF60, PYROXD2, RAB11FIP1, RAB34, RAB36, RABL2A, RAD9A, RARA, RARRES2, RBM20, RBM39, RBM41, RBP1, RBPMS2, RCN1, RDH10, REC8, REPIN1, RFX2, RGN, RHBDF2, RHOQ, RHPN2, RIN2, RNASET2, RNF135, ROMO1, ROPN1L, ROR2, RPAIN, RPGR, RPL18A, RPL32, RPLP1, RPN2, RPS27L, RSPH4A, RSPH9, RUVBL1, S1PR3, SCIN, SCNN1A, SCRIB, SDHAF3, SDK1, SERPINB1, SFRP1, SGSH, SH3BGRL, SH3BP4, SHPK, SHROOM3, SIX4, SIX5, SLC13A4, SLC16A10, SLC16A9, SLC20A2, SLC25A29, SLC25A39, SLC25A43, SLC28A3, SLC2A10, SLC30A7, SLC31A1, SLC35A2, SLC35F5, SLC39A12, SLC41A1, SLC45A4, SLC4A5, SLC5A6, SLC66A3, SLC6A16, SLC7A7, SLC7A8, SMAD6, SMARCA1, SMO, SNCAIP, SOWAHC, SOX9, SPA17, SPAG17, SPAG6, SPAG8, SPATA17, SPATA18, SPATA6L, SPMIP6, SPR, SRSF6, SSBP4, SSR4, ST6GALNAC2, STAB1, STEAP3, STIM2, STK3, STK33, STK36, STOX1, STX2, STYXL1, SULF1, SUMF2, SWAP70, SYNE2, SYS1, TBCD, TBL1X, TCEAL9, TCTN1, TEKT1, TEX26, TEX9, TGIF1, TM9SF1, TMBIM4, TMBIM6, TMCO1, TMEM106C, TMEM107, TMEM109, TMEM123, TMEM209, TMEM230, TMEM234, TMEM243, TMEM67, TMEM97, TMEM98, TNFRSF1A, TOB1, TP53I13, TP53INP1, TRAM1, TRAM2, TRIM36, TRIM4, TRIM56, TRPM3, TRRAP, TSEN34, TSKU, TSPAN6, TSPO, TTC17, TTC21A, TTLL3, TTR, TUBB4B, TVP23B, TWSG1, TXNDC17, TYW1, UBXN11, UNK, VASN, VCL, VGLL4, VPS37B, VRK3, VWF, WDR19, WDR35, WDR38, WDR49, WDR6, WDR73, WDR90, WDR91, WHRN, WLS, WNT11, XPR1, XYLT2, YAP1, YBX3, ZBBX, ZC3HAV1, ZDHHC1, ZFHX3, ZFP36L2, ZMYM6, ZMYND10, ZMYND12, ZMYND15, ZNF106, ZNF185, ZNF217, ZNF474, ZNHIT2
